Paper: PMC4507271
Gene lists read by software from the paper's tables and supplementary files (Rummagene). Names were converted to human gene symbols, whatever the organism studied; row order is not kept.

Column: v1.xml-Table_2-Protein; v1.xml-Table_3-Protein
Genes (8): CA6, DMBT1, KLK1, LCN1, MUC5B, S100A7, S100A8, S100A9
